Paper: PMC12001840
Source: Rummagene, which extracts columns of genes from supplementary tables. Genes are given as human symbols even where the study used another organism, and not in the table's order.

Column: IRNF_A_2478488_SM9439.xlsx-Supplemental_Table_6-Supplemental_Table_6_Mendelian_Randomization_analysis_on_the_causal_effect_between_GLP1R_agonists_and_inflammatory_proteins
Genes (91): CCL7 IL18 CXCL5 IL22RA1 CXCL11 OSM TGFA IL6 IL18R1 TNFSF14 IL20RA FGF5 ARTN IL13 CXCL10 IL24 TNFSF12 HGF CD244 IL15RA IL10RB CCL13 NGF VEGFA CD274 CXCL1 CASP8 DNER CCL3 STAMBP IL4 SLAMF1 FLT3LG IL33 S100A12 CD6 TNFSF10 SIRT2 TNFRSF11B LTA CCL28 GDNF CCL2 AXIN1 CCL19 CXCL8 SULT1A1 IL12B FGF21 IFNG LIF CXCL6 CCL11 CD5 CST5 FGF19 CCL20 KITLG MMP1 IL17C IL2 CCL4 PLAU TNFRSF9 CDCP1 IL17A IL5 IL20 CCL8 FGF23 CX3CL1 CD40 EIF4EBP1 ADA TGFB1 CCL23 MMP10 CSF1 IL1A IL2RB TNFSF11 CXCL9 IL7 TNF IL10 LIFR NTF3 NRTN CCL25 IL10RA TSLP

Column: IRNF_A_2478488_SM9439.xlsx-Supplemental_Table_7-Supplemental_Table_7_Mendelian_Randomization_analysis_on_the_causal_effect_between_inflammatory_proteins_and_diabetic_nephropathy; IRNF_A_2478488_SM9439.xlsx-Supplemental_Table_8-Supplemental_Table_8_Mendelian_Randomization_analysis_on_the_causal_effect_between_inflammatory_proteins_and_IgA_nephropathy
Genes (15): CSF1 IL10RB CX3CL1 IL20 FGF23 CCL20 NRTN SLAMF1 TNFRSF9 CDCP1 HGF IL1A CCL7 TNFRSF11B CXCL10
